Gene lists read by software from the paper's tables and supplementary files (Rummagene). Names were converted to human gene symbols, whatever the organism studied; row order is not kept.

Genes (8): MT-CO1, MT-CO2, MT-CO3, MT-ND1, MT-ND2, MT-ND3, MT-ND4, MT-ND5
Column: insects-16-00085.nxml-Table_2-Gene

Paper: PMC11765711
